Paper: PMC6238294
Source: Rummagene, which extracts columns of genes from supplementary tables. Genes are given as human symbols even where the study used another organism, and not in the table's order.

Column: 12936_2018_Article_2576.nxml--Primary_biological_process
Caption: in severe cases presented with either cerebral malaria of febrile convulsions were identified (Table **3**)  Proteins with differential levels observed between severe cases that presented with febrile convulsions compared to cerebral malariaANK1Q00013CD14CDK14ELANE
Genes (24): BPGM, CA2, CALCA, CEBPA, CRP, CSF1, ELANE, EPB41L2, GYPC, IGFBP1, ITGAV, LBP, MMP2, MMP9, MPP1, MYO15A, NEFM, NGF, RIPK2, TNF, TNFRSF1B, TNFSF13B, VCAM1, VWF
